Paper: PMC5772172 (part 4 of 5)
Source: Rummagene, which extracts columns of genes from supplementary tables. Genes are given as human symbols even where the study used another organism, and not in the table's order.

Column: mmc3.xlsx-A_Fig_2C-Gene_Symbol
Caption: separately as demonstrated by PCA (Figure 2B), PCCM (Figure S2C), and HC (Figure 2C; **Table S2**)  Table S2. related to Figure 2. Mean Expression Values and Fold Changes of Transcriptional Regulators Involved in the Differentiation of Monocyte-Derived Cell Derivatives
Genes (854): AAR2, AARS1, ABCA6, ABCC4, ABI3, ABL2, ABR, ABTB3, ACACA, ACADVL, ACAP2, ACOT13, ACOT7, ACSL1, ACSL3, ACSS2, ADA2, ADAM10, ADAM19, ADAMTSL4, ADAP2, ADD3, ADGRE3, ADNP, ADORA3, ADRM1, AGAP3, AGRN, AGTRAP, AHR, AIFM1, AKAP17A, AKR7A2, ALAD, ALDH2, ALDH3A2, ALG14, ALMS1, ALOX15, ALPK1, ANKRD20A1, ANKRD46, ANXA2, AP1S2, AP2M1, AP2S1, AP3M1, AP4E1, APEX2, APMAP, APOBEC3H, APPL2, ARHGAP10, ARHGAP24, ARHGEF1, ARHGEF10L, ARHGEF7, ARID3B, ARID4A, ARIH2, ARL16, ARL2, ARL4A, ARV1, ASAP2, ASGR1, ATF3, ATF5, ATG4C, ATOX1, ATP1A1, ATP5MG, ATP6AP2, ATP6V0C, ATP6V1B2, ATP6V1E1, ATP6V1H, ATRN, ATXN2, AUH, AZIN1, B2M, BATF3, BCAT1, BCL11A, BCL2L1, BCL2L12, BCL7B, BCLAF1, BEST1, BLOC1S6, BNIP3, BRSK1, BTK, C1QA, C1QB, C1QC, C1RL, C3orf38, C9orf72, CACNA2D3, CALM2, CAMK1D, CAMSAP2, CAPN3, CARD16, CARD9, CARM1, CASP8, CBR3, CBR4, CBX4, CCDC106, CCDC6, CCDC92, CCL13, CCL15, CCL17, CCL23, CCL26, CCNA1, CCND3, CCR2, CD1B, CD1C, CD1D, CD209, CD24, CD244, CD274, CD28, CD300LB, CD302, CD44, CD48, CD55, CD68, CD69, CD81, CD84, CDC40, CDCA5, CDKN1B, CDKN2D, CDR2L, CEBPB, CEP55, CGGBP1, CHCHD7, CHKA, CHRNA5, CHST15, CIDEB, CISD1, CKAP5, CLCF1, CLEC1A, CLEC4A, CLEC4D, CLEC4E, CLEC4G, CLEC5A, CLIP2, CLN5, CLTA, CNDP2, CNEP1R1, CNIH1, CNIH4, CNOT4, CNPY3, CNRIP1, CNTLN, COA3, COA8, COLEC12, COMMD4, COPB2, COPS7A, CORO1B, COTL1, COX6B1, CPT1A, CPT2, CRIP1, CRISPLD2, CRLF3, CRTAP, CSF3R, CSGALNACT2, CSNK2B, CSTB, CTNNAL1, CTNS, CTPS2, CTSC, CTSS, CX3CR1, CXCR4, CXorf38, CYB5A, CYBB, CYFIP1, CYFIP2, CYRIA, CYSLTR1, CYTIP, DAB2, DAD1, DAGLA, DARS1, DBI, DBNDD2, DCAF12, DCAF7, DCLRE1C, DCUN1D1, DCUN1D3, DDB1, DDIAS, DDIT3, DDX24, DENND4C, DET1, DEXI, DGUOK, DHX9, DIABLO, DIAPH2, DMXL2, DNASE1L3, DNMT1, DOCK7, DPP9, DSE, DUSP1, DUSP23, DUSP6, DYNC1I2, DYNLL1, DYNLL2, DYRK1A, EEF2K, EIF1, EIF1B, EIF4E3, EIF6, EIPR1, ELF1, EMG1, ENPP2, ENPP4, EPAS1, EPS8, ERAP2, ERCC3, ESPNL, ETFB, EVI5L, F2RL3, F5, FAM117B, FANCD2, FASN, FBXL20, FBXL5, FBXW7, FCAR, FCGBP, FCGR2B, FCN1, FERMT3, FERRY3, FFAR2, FGR, FKBP14, FOXN3, FOXO3, FOXQ1, FPR1, FPR3, FSCN1, FTL, FUCA1, FXYD6, FYN, G0S2, GALNT18, GAPT, GART, GAS6, GAS7, GASK1B, GATM, GBGT1, GCA, GCH1, GCLM, GCNT1, GEMIN6, GFOD1, GFRA2, GGA1, GIMAP5, GIMAP6, GIMAP8, GIPC1, GIT2, GLIPR1, GLMP, GMPPA, GNA13, GNG2, GOLGA3, GOLM2, GORAB, GPNMB, GPR68, GRAMD2B, GRIPAP1, GRK6, GTF2E1, GYG1, H2AZ2, H3-3A, HAGH, HAMP, HARS2, HAVCR2, HBA2, HBB, HDHD5, HELZ, HERC2, HERC4, HERPUD1, HES1, HES4, HGS, HHEX, HIF1A, HIPK3, HLA-DPA1, HLA-DRA, HLTF, HLX, HM13, HMG20B, HNMT, HNRNPU, HOMER2, HPS6, HPSE, HROB, HSD17B11, HSD17B4, HSD3B7, ID1, IDH1, IFRD1, IKZF5, IL15, IL17RA, IL18BP, IL1R2, IL21R, IL37, ILRUN, INF2, ING1, INSIG2, INTS5, IRAK3, ISYNA1, ITGA4, ITGAE, ITGB5, ITPK1, ITPRID2, JADE1, JAG1, JMJD1C, JMY, JPT1, KLF10, KLF11, KLF2, KLHL12, KLHL15, KLHL35, KLHL8, KLHL9, KRT17, L3MBTL2, LACC1, LAMP3, LCOR, LDLR, LGMN, LHFPL2, LILRA2, LILRA5, LILRB3, LIN9, LMNA, LMNB1, LMOD3, LPP, LRFN4, LRRFIP1, LRRK2, LSS, LTB4R, LYPLAL1, LZTR1, MAF, MALSU1, MALT1, MAN1C1, MANBAL, MAOA, MAP1A, MAP2K3, MAP3K3, MAP3K4, MAP4K5, MAPK13, MAPK14, MAPK7, MARCO, MAT2A, MATR3, MBD2, MCEMP1, MCL1, MCM4, MCM6, MCRS1, MCTP1, MCUR1, MDH1, ME2, MED13, MED19, MED20, MED25, MEF2C, MEFV, MERTK, METTL13, METTL9, MFGE8, MGST3, MICAL1, MIEF1, MILR1, MINDY1, MKNK2, MLEC, MMP12, MMUT, MNDA, MOB3B, MOCOS, MPEG1, MPP7, MPV17, MPZL2, MRFAP1L1, MRPL35, MRPL46, MRPS11, MRPS31, MSMO1, MTARC1, MTCL2, MTMR11, MTMR3, MVB12B, MYB, MYD88, MYL5, MYL6, MYL6B, MYO18A, N4BP1, NAAA, NACC2, NAMPT, NBPF10, NBPF14, NCEH1, NCF1, NDE1, NDUFA3, NDUFA8, NDUFAF3, NDUFV2, NECAP2, NEDD8, NFE2L1, NFKBIZ, NIBAN2, NICN1, NIF3L1, NIPBL, NKIRAS1, NLRP1, NLRP12, NMNAT3, NOCT, NOMO3, NPC1, NPC2, NRGN, NRP1, NSDHL, NSF, NT5C3A, NUCB1, NUDT21, NUDT9, NUFIP2, NUMB, NUP133, NUP214, NUP37, NUP62, NXF1, OASL, OLR1, ORC5, P2RY11, P2RY6, P4HB, PAAF1, PABPC1, PADI4, PAG1, PALLD, PAXBP1, PCBD1, PCBP1, PCBP2, PDCD4, PDE4B, PDE7A, PDK4, PDSS1, PDXK, PDZD8, PEA15, PELI1, PELI2, PELP1, PEX11B, PFKFB3, PFKL, PFN1, PGGHG, PGK1, PHC3, PHF12, PID1, PIGC, PIGN, PIK3CG, PIK3R2, PIM1, PLA2G15, PLAC8, PLAU, PLB1, PLCB1, PLEKHA7, PLEKHB2, PLGRKT, PLPPR2, PLSCR1, PLXNC1, PMP22, PNPLA2, PNPLA6, POLA2, POLR2J3, POLRMT, POMP, POU2F2, PPARG, PPP1CB, PPP1R12C, PPP1R14A, PPP1R7, PPP4R3A, PRDM1, PRDX1, PRKAG1, PRKAG2, PRKCB, PROS1, PRR5, PRXL2A, PSEN1, PSMB5, PSMD12, PSMD6, PTEN, PTGES2, PTP4A2, PTPRC, PTPRO, PYM1, PYROXD2, QPRT, RAB20, RAB21, RAB24, RAB27A, RAB30, RAB31, RAB32, RAB37, RAB4A, RAB5A, RAB5IF, RAB7A, RACK1, RAMP1, RAP2A, RASGRP2, RASL10A, RASSF2, RASSF5, RB1, RBBP6, RBM14, RBMS2, RBP7, RCBTB2, RCSD1, RELCH, REPIN1, RGL1, RGS18, RHOB, RIDA, RILPL2, RIMOC1, RIOK3, RIPK2, RIPOR2, RMI1, RMND5A, RNASE2, RNASEL, RNF13, RNF149, RNF166, RNF34, RNF38, RNF6, RNLS, RNMT, RPL27A, RPS27L, RPS29, RSRC2, RUNX1, RUSC1, RXRA, S100A12, S100A8, S100A9, S100Z, SAC3D1, SAMD9L, SC5D, SCAMP3, SCARB1, SCD, SCN9A, SCO1, SEC23IP, SEC24B, SELENOP, SELL, SERPINA1, SERTAD2, SESTD1, SF3B1, SGMS1, SGSM2, SH3GLB2, SHFL, SHOC2, SHROOM4, SIGLEC1, SIGLEC9, SLAMF1, SLAMF8, SLC16A5, SLC22A15, SLC23A2, SLC25A19, SLC25A39, SLC2A5, SLC2A9, SLC33A2, SLC35A1, SLC37A4, SLC44A1, SLC45A4, SLC71A2, SLC7A8, SLCO2B1, SLCO3A1, SLF2, SLFN11, SLFN12, SLX4, SMAD3, SMARCD3, SMCO4, SNAPC4, SNRK, SNRPN, SNUPN, SNX3, SNX8, SOCS1, SOCS3, SORL1, SOX4, SP110, SPATA13, SPINT2, SPP1, SPTAN1, SREBF1, SRRM1, ST6GAL1, STAC, STAG2, STARD13, STEAP3, STK17B, STK40, STOM, STRADA, STX11, STX6, STX7, STXBP3, SUCNR1, SUOX, SVIL, SYPL1, SYT17, TACO1, TAGAP, TAOK2, TCEAL4, TESC, TGFBR2, TIMELESS, TLR6, TLR7, TLR8, TM2D2, TMEM123, TMEM154, TMEM168, TMEM17, TMEM51, TMEM60, TMEM71, TNFAIP2, TNFRSF10B, TNFRSF8, TNFSF13B, TOB1, TOP1MT, TOP3B, TPD52, TRABD, TREM1, TRIM22, TRIP6, TRMT5, TSC22D3, TSNAX, TSPAN31, TSPAN33, TUBB, TXNDC12, TXNRD1, UBE2A, UBE2F, UBQLN1, UBXN11, UGP2, UIMC1, URGCP, USP15, USPL1, UTRN, VAC14, VAMP2, VAMP5, VAMP7, VCAN, VDAC3, VDR, VEGFB, VGLL4, VKORC1, VNN2, VSIG4, VSIR, VWA5A, WBP2, WDR43, WDR49, WNT5B, WTAP, XPC, XPNPEP3, XRCC2, YIPF1, YOD1, YPEL2, ZBTB33, ZBTB46, ZC3H3, ZC3HC1, ZDHHC1, ZDHHC17, ZFP36L2, ZFP91, ZFYVE21, ZFYVE26, ZMYM5, ZNF14, ZNF296, ZNF326, ZNF443, ZNF544, ZNF549, ZNF589, ZNF644, ZNF668, ZNF69, ZNF703, ZNF91

Column: mmc3.xlsx-B_Fig_2E-Gene_Symbol
Genes (1699): AARS1, ABCA1, ABCA6, ABCC3, ABCC5, ABCG1, ABHD12, ABHD5, ABI3, ABL2, ABR, ABTB3, ACACA, ACADVL, ACAP2, ACAT2, ACBD3, ACO1, ACOT11, ACOT7, ACP5, ACSL1, ACSL3, ACSS2, ACTA2, ACTL6A, ACTN1, ACTR1A, ADA, ADAM10, ADAM19, ADAM8, ADAMDEC1, ADAMTSL4, ADAP2, ADCK2, ADD3, ADGRE2, ADGRE3, ADM, ADO, ADORA2A, ADORA2B, ADORA3, ADSS2, AFMID, AGPAT1, AGRN, AGTPBP1, AGTRAP, AIFM1, AK2, AK3, AKIP1, AKIRIN2, AKNA, AKR1A1, ALDH1A1, ALDH2, ALDH3A2, ALDH7A1, ALDH9A1, ALDOC, ALOX15, ALOX5AP, ALPK1, ALYREF, AMDHD2, ANKRD13A, ANKRD20A1, ANKRD22, ANKRD30B, ANKRD37, ANPEP, ANXA2, AP1B1, AP1S2, AP2A2, AP2M1, AP3D1, AP3M1, AP3M2, APBB1IP, APEX2, APH1A, APLP2, APMAP, APOC1, APPL2, AQP9, ARF5, ARGLU1, ARHGAP10, ARHGAP22, ARHGAP24, ARHGEF1, ARID5B, ARL16, ARL2, ARL4A, ARL6IP1, ARPC4, ARRB2, ARRDC2, ARRDC3, ARRDC4, ARV1, ASAP1, ASCL2, ASGR1, ASNS, ATF3, ATF4, ATF5, ATG16L2, ATG4C, ATG9A, ATP1A1, ATP2C1, ATP5F1C, ATP5PF, ATP6AP1, ATP6AP2, ATP6V0A1, ATP6V1B2, ATP6V1D, ATP8B4, ATRN, ATXN2, AUH, AVPI1, B2M, B3GALNT1, BANK1, BATF3, BAX, BBX, BCAP31, BCAR3, BCAT1, BCKDK, BCL2L1, BCLAF1, BECN1, BEX3, BEX4, BICRAL, BIN1, BKGD, BLZF1, BMS1, BNIP3, BOLA2, BOLA3, BORCS7, BPHL, BRSK1, BST1, BTG1, BTK, BTN3A2, C17orf58, C1QA, C1QB, C1QC, C1orf54, C2, C2CD2, C3AR1, C5AR1, C9orf72, CA11, CA2, CACNA2D3, CALCRL, CALM1, CALM3, CALU, CAMK1D, CAMSAP2, CAP1, CARD16, CARD19, CARD9, CARM1, CASP1, CASP4, CAST, CATSPER2, CAVIN3, CBLB, CBLL1, CBR3, CBR4, CBX4, CCDC106, CCDC167, CCDC6, CCDC92, CCL13, CCL15, CCL17, CCL18, CCL2, CCL22, CCL23, CCL24, CCL26, CCL4L2, CCL8, CCM2, CCNA1, CCNC, CCND1, CCNL1, CCNT2, CCNY, CCR2, CCR7, CCZ1B, CD163, CD163L1, CD1A, CD1B, CD1C, CD1D, CD1E, CD209, CD226, CD24, CD244, CD276, CD2BP2, CD300LB, CD300LF, CD302, CD37, CD40, CD46, CD48, CD52, CD55, CD59, CD69, CD79B, CD84, CD86, CD99L2, CDA, CDC16, CDC23, CDC25B, CDC37, CDC42, CDC42BPB, CDC42EP3, CDC42SE1, CDCP1, CDH2, CDK5RAP2, CDKN1A, CDKN1B, CDKN2D, CDR2L, CDV3, CEBPB, CEBPD, CELF2, CEP112, CEP19, CEP85L, CEPT1, CERT1, CES1, CETN2, CFAP418, CFAP74, CFB, CFL1, CFP, CH25H, CHD1, CHFR, CHLSN, CHMP1B, CHRNA5, CHST15, CHSY1, CIB1, CIDEB, CISH, CITED4, CKAP4, CLDN1, CLDN23, CLEC10A, CLEC12A, CLEC16A, CLEC1A, CLEC2B, CLEC4A, CLEC4G, CLIP1, CLIP2, CLK1, CLSTN1, CLTA, CLTB, CLYBL, CMAS, CMC1, CMPK1, CMTM8, CNBP, CNEP1R1, CNIH1, CNIH4, CNOT1, CNOT11, CNOT7, CNPY3, CNRIP1, COA3, COA8, COLEC12, COLGALT1, COMMD4, COMMD8, COMMD9, COMT, COPB2, COPS7A, COQ5, COQ8A, CORO1A, CORO1B, COX10, COX17, COXFA4L3, CPEB4, CPNE8, CPSF4, CREB3L2, CREB5, CREG1, CRELD2, CRH, CRISPLD2, CRLF3, CRTAP, CRYL1, CSF3R, CSGALNACT2, CSNK1E, CSNK2B, CST7, CSTA, CSTB, CSTF3, CTBS, CTDSPL, CTNNAL1, CTNNB1, CTNS, CTPS1, CTPS2, CTSB, CTSC, CTSL, CTSS, CUX1, CWC25, CX3CR1, CXCR4, CXXC1, CYB5B, CYB5R4, CYBB, CYFIP1, CYFIP2, CYP2R1, CYP2S1, CYP4V2, CYRIB, CYSTM1, CYTH4, CYTIP, CYTL1, DAB2, DAD1, DARS1, DBI, DBNDD2, DCAF12, DCAF7, DCANP1, DCSTAMP, DCTPP1, DCUN1D3, DCXR, DDIAS, DDIT3, DDIT4, DDX1, DDX21, DDX24, DDX3X, DDX51, DEDD2, DENND11, DENND1B, DENND2D, DENND3, DENND4C, DENND6A, DEPTOR, DEXI, DGUOK, DHCR7, DHRS11, DHRS2, DHRS3, DHRS4, DHRS9, DHX9, DIABLO, DIAPH2, DIPK2A, DLD, DMC1, DMXL2, DNAJA2, DNAJB2, DNAJB6, DNAJC10, DNAJC28, DNAJC7, DNASE1L3, DOCK1, DOCK10, DOCK11, DOCK8, DPP9, DPYD, DPYSL2, DRAM1, DSE, DTNA, DTWD2, DUOX1, DUOXA1, DUSP1, DUSP10, DUSP23, DUSP5, DUSP6, DVL3, DYNC1I2, DYNLL1, DYNLL2, DYNLRB1, DYRK1A, DYSF, E2F2, EAF1, EAF2, EEF1D, EEF1G, EEF2, EEPD1, EFR3A, EGR2, EHD1, EIF1, EIF1B, EIF2AK2, EIF2B4, EIF2S3, EIF3B, EIF3M, EIF4E3, EIF4EBP2, ELF1, ELOVL5, EML3, EML4, EMP1, ENC1, ENG, ENPP2, ENPP4, ENTREP1, EP300, EPAS1, EPB41L3, ERAP2, ERICH1, ERN1, ERRFI1, ESPNL, ETF1, ETFA, ETFB, ETV5, EVI2A, EVI2B, EVL, EXD2, EXOC2, F5, FABP5, FADS1, FAH, FAM107B, FAM111A, FAM117B, FAM177A1, FAM234A, FAR1, FARP1, FASN, FBN2, FBP1, FBXL5, FBXO38, FBXW7, FCAR, FCER1A, FCER2, FCGBP, FCGR2B, FCGRT, FCN1, FCRLB, FEM1C, FEN1, FERRY3, FEZ2, FFAR2, FGD5, FGR, FHOD1, FILIP1L, FKBP14, FLNB, FMC1, FNTA, FNTB, FOLR2, FOLR3, FOS, FOSB, FOXJ2, FOXK1, FOXN2, FOXQ1, FPR1, FPR2, FRMD4A, FSCN1, FTH1, FUCA1, FUT4, FYB1, FYN, FZD2, G0S2, GAB2, GABARAPL1, GABBR1, GABPB2, GADD45A, GADD45B, GADD45G, GALC, GALM, GALNT18, GARRE1, GART, GAS6, GASK1B, GATAD2B, GATM, GBA1, GBE1, GBGT1, GBP2, GBP4, GBP5, GCA, GCH1, GCHFR, GCLM, GCNT1, GFOD1, GFRA2, GGA1, GGA2, GID8, GIMAP4, GIMAP5, GIMAP6, GIMAP7, GIMAP8, GIT2, GJC1, GK, GLA, GLB1, GLIPR1, GLMP, GLO1, GLRX, GLS, GLUD1, GMFG, GNA13, GNAQ, GNG2, GNPDA1, GNPTAB, GOLGA3, GOLGA8B, GOLM2, GOLPH3, GOT2, GPD1L, GPNMB, GPR137, GPR137B, GPR162, GPR34, GPR68, GPSM1, GPSM3, GPT, GPT2, GPX3, GPX4, GRAMD4, GRIPAP1, GRPEL1, GSDME, GSE1, GSKIP, GTPBP3, GYG1, GYPC, H1-2, H2AC18, H2AC20, H2BC21, H4C3, HACD1, HADH, HAGH, HAL, HAMP, HARS1, HARS2, HBA2, HBB, HBEGF, HCAR2, HCAR3, HCFC1R1, HDDC2, HDHD5, HEATR3, HEBP2, HERC4, HERPUD1, HERPUD2, HES4, HEXB, HFE, HHEX, HIBCH, HIF1A, HINT1, HK2, HLA-C, HLA-DMA, HLA-DOA, HLA-DPA1, HLA-DRA, HLA-E, HLA-F, HLX, HM13, HMG20B, HMGB2, HMGCR, HMGCS1, HMGN2, HNRNPH1, HNRNPH2, HNRNPK, HNRNPL, HNRNPUL2, HOMER2, HPCAL1, HPS1, HPS5, HPS6, HPSE, HS3ST1, HS3ST2, HSD11B1, HSD17B11, HSD17B12, HSD17B14, HSD17B4, HSPA8, HSPB1, HSPE1, HSPH1, HTR2A, HTRA1, HYPK, ICAM3, ICMT, ID1, ID3, IDH1, IDS, IFI44, IFI44L, IFITM1, IFITM2, IFITM3, IFNAR1, IFNGR2, IGBP1, IGFBP4, IGFLR1, IKZF5, IL10RB, IL15, IL17RA, IL18BP, IL1B, IL1R2, IL1RN, IL21R, IL4I1, ILF3, ILRUN, IMP3, IMPA2, INF2, ING1, ING3, INSIG1, INSIG2, INTS3, INTS5, IQGAP1, IRAK3, IRF1, IRF2BP2, IRF2BPL, IRF7, IRF8, IRS2, ISG20, ISYNA1, ITGA4, ITGAE, ITGAL, ITGAV, ITGB5, ITM2C, ITPK1, ITPR1, ITPRID2, ITPRIP, ITPRIPL1, ITSN1, JAG1, JAK1, JAZF1, JMJD1C, JUN, JUNB, JUP, KBTBD11, KCNH6, KCNK6, KCNMA1, KCTD12, KCTD5, KIAA0513, KIAA1671, KIF1B, KIFBP, KLF10, KLF11, KLF2, KLF4, KLF9, KLHDC8B, KLHL12, KLHL15, KLHL22, KLHL3, KMT2C, KRT17, KRTCAP2, L3MBTL2, L3MBTL3, LACC1, LAMP2, LAMP3, LAPTM5, LAT2, LBR, LDHA, LDLR, LEPROT, LGALS2, LGALS9, LGMN, LHFPL2, LILRA2, LILRA3, LILRA5, LILRB1, LILRB5, LIMA1, LMBRD1, LMNA, LMO2, LPAR1, LPIN1, LPL, LPP, LPXN, LRRC8C, LRRK2, LRSAM1, LSP1, LSS, LTA4H, LTB, LTB4R, LUZP1, LYN, LYPLA1, LYPLAL1, LYVE1, LYZ, MACF1, MAD2L2, MAF, MAGED1, MAGT1, MALSU1, MAN1C1, MAN2A1, MANF, MAOA, MAP1A, MAP1LC3A, MAP1S, MAP2K3, MAP3K1, MAP3K3, MAP3K4, MAP3K7CL, MAP4K1, MAPK13, MAPK7, MAPK8IP3, MAPRE2, MARCKS, MARCKSL1, MARCO, MAT2A, MATK, MATN2, MATR3, MBD2, MBNL1, MBOAT1, MBP, MCEMP1, MCL1, MCM3, MCMDC2, MCOLN2, MCTP1, MCUB, MCUR1, ME1, ME2, MED20, MEF2C, MEFV, MELK, MERTK, METTL13, METTL21A, METTL9, MEX3C, MFGE8, MFSD6, MGLL, MICAL1, MID1IP1, MIDEAS, MIEF1, MILR1, MINDY1, MIS18BP1, MKKS, MKNK2, MLEC, MLKL, MMD, MMP12, MMP9, MMUT, MOAP1, MOB3B, MOB3C, MOCOS, MPC1, MPEG1, MPV17, MPZL2, MRC1, MRPL17, MRPL18, MRPL20, MRPL35, MRPL51, MRPS6, MRPS9, MSC, MSH3, MSL3, MSMO1, MSR1, MSRB2, MT1A, MT1E, MT1F, MT1G, MT1H, MTAP, MTARC1, MTCL2, MTFP1, MTHFD1L, MTHFS, MTMR11, MTMR3, MTPN, MVB12B, MYADM, MYC, MYD88, MYL6B, MYO18A, MYO1F, MYO1G, MYO7A, MYO9A, MYOF, MYOM1, N4BP1, N4BP2, NAAA, NACC2, NAE1, NAGPA, NAIF1, NAMPT, NAP1L1, NBEAL2, NBN, NBPF10, NBPF20, NBPF3, NCEH1, NCF1, NCF2, NCF4, NCOA1, NDE1, NDUFA8, NDUFAF3, NDUFB2, NDUFB3, NDUFS5, NDUFS7, NDUFV2, NECAP1, NECTIN2, NENF, NET1, NEU1, NFIL3, NFKBIZ, NGRN, NHERF1, NIBAN1, NIBAN2, NIPBL, NKIRAS1, NLRP1, NLRP12, NLRP2, NLRP3, NMD3, NMNAT3, NOCT, NOD1, NOD2, NOTCH2, NPC1, NPC2, NPEPL1, NPL, NPM3, NQO1, NR4A2, NRBP2, NREP, NRGN, NRIP1, NRIP3, NRP1, NSDHL, NSF, NT5C3A, NT5DC2, NUAK2, NUB1, NUCB1, NUDT1, NUDT16, NUDT9, NUFIP2, NUMB, NUP133, NUP214, NUP37, NUP62, NUP85, NUPR1, NUSAP1, NXF1, NXT1, OAF, OAS1, OAS3, OLFM1, OLIG1, OLR1, OSBPL8, OSER1, OSM, OSTC, OTUD1, OTUD4, P2RY11, P2RY2, P2RY6, P2RY8, P3H2, P4HA2, P4HB, PABPN1, PADI4, PAICS, PALLD, PAOX, PAPSS1, PAPSS2, PARM1, PARP12, PARP9, PARVB, PCBP1, PCBP2, PCMTD1, PCMTD2, PCOLCE2, PDCD7, PDE4B, PDGFB, PDIA6, PDK4, PDSS1, PDXK, PDZD8, PEA15, PECAM1, PELI1, PELI2, PELP1, PEMT, PEX11B, PFDN5, PFKFB3, PFKL, PFKP, PGS1, PHETA1, PHIP, PICALM, PID1, PIEZO1, PIGA, PIGF, PIGN, PIK3IP1, PIM1, PIP5K1C, PITHD1, PITPNC1, PITPNM1, PITX1, PKIB, PKN1, PLA2G15, PLAAT3, PLAAT4, PLAC8, PLAU, PLAUR, PLCL2, PLD3, PLEKHB2, PLGRKT, PLIN2, PLOD1, PLOD3, PLPBP, PLPP1, PLPP3, PLPPR2, PLXNA3, PLXNC1, PMAIP1, PMEPA1, PMP22, PNKD, PNN, PNPLA2, PNPLA6, PNPLA7, PNPT1, POFUT1, POLD1, PON2, PPARG, PPFIBP2, PPIC, PPM1A, PPM1M, PPP1CB, PPP1CC, PPP1R14A, PPP1R15A, PPP1R16B, PPP1R2, PPP1R7, PPP2CB, PPP3R1, PPTC7, PRAM1, PRDM1, PRDX1, PRDX4, PRKAG2, PRKCA, PRKCB, PRMT2IP, PROK2, PROS1, PRXL2A, PSAP, PSMA4, PSMB10, PSMD10, PSMD12, PSMD7, PSME2, PTEN, PTGER2, PTGES2, PTGS2, PTK2B, PTMS, PTP4A2, PTPA, PTPRC, PTPRM, PTS, PUF60, PURB, PYGL, PYROXD2, QDPR, QPRT, RAB10, RAB20, RAB21, RAB24, RAB27A, RAB2B, RAB32, RAB33A, RAB37, RAB38, RAB3IL1, RAB5A, RAB7A, RAB7B, RAB8B, RABGAP1, RAC2, RAD23B, RALGDS, RAMP1, RANGAP1, RAP1GAP, RAP1GAP2, RAP2A, RAP2C, RAPGEF1, RAPH1, RASA1, RASAL3, RASGRP2, RASGRP3, RASGRP4, RASL10A, RASSF5, RASSF7, RB1, RB1CC1, RBBP6, RBM14, RBM39, RBM4, RBMS2, RBP7, RBPJ, RCAN1, RCBTB2, RCSD1, RELCH, RENBP, RFTN1, RGL1, RGS12, RGS18, RGS2, RHBDD2, RHBDF1, RHBDF2, RHNO1, RHOA, RHOB, RILPL2, RIMOC1, RIN3, RIOK3, RIPK1, RIPK2, RIPOR2, RMI2, RNASE2, RNASEL, RNF11, RNF114, RNF138, RNF19B, RNF34, RNH1, RNMT, RPL13A, RPL23, RPL24, RPL37A, RPLP0, RPLP1, RPS13, RPS18, RPS19, RPS2, RPS24, RPS3A, RPS5, RPS6KA2, RPS9, RPUSD2, RRAGD, RRM1, RRP12, RRP1B, RRS1, RSL24D1, RSRC2, RTKN, RTL8C, RTN1, RTN2, RTRAF, RUNX1, RUSC1, RXRA, S100A12, S100A8, S100A9, S100P, S100Z, S1PR3, S1PR4, SAMD9L, SAP30, SAT1, SAT2, SBF1, SC5D, SCARB1, SCD, SCN9A, SCPEP1, SCRN1, SDCBP, SDE2, SDHC, SEC22C, SEL1L3, SELENOP, SELL, SEMA3E, SEMA4B, SERPINA1, SERPINB1, SERPINB2, SERPINB9, SERPINH1, SERTAD2, SESTD1, SETMAR, SFT2D1, SGK1, SGMS1, SGPL1, SGSM2, SH2D3C, SH3BGRL, SH3BP1, SH3GLB2, SHISA5, SHMT1, SHPK, SHROOM4, SIGLEC9, SIK1, SIK3, SLAMF1, SLAMF8, SLC11A1, SLC11A2, SLC16A3, SLC18B1, SLC1A3, SLC22A15, SLC22A4, SLC23A2, SLC24A4, SLC25A1, SLC25A19, SLC25A23, SLC25A25, SLC25A28, SLC25A36, SLC25A37, SLC25A51, SLC27A3, SLC2A1, SLC2A14, SLC2A5, SLC2A8, SLC2A9, SLC33A2, SLC35A1, SLC35A4, SLC36A4, SLC38A6, SLC39A1, SLC39A3, SLC39A8, SLC44A1, SLC44A2, SLC45A4, SLC46A2, SLC46A3, SLC47A1, SLC4A7, SLC52A2, SLC66A2, SLC71A1, SLC7A1, SLC7A7, SLC7A8, SLC9A9, SLC9D1, SLCO3A1, SLFN11, SLK, SLX4, SMAD3, SMARCD3, SMNDC1, SMOX, SNAP23, SNAPC4, SNCA, SNRK, SNRPN, SNX10, SNX11, SNX29, SNX6, SNX8, SOCS1, SOCS2, SOCS3, SOD2, SORBS3, SORL1, SOWAHC, SOX8, SP3, SPATA13, SPATA20, SPATS2L, SPINT2, SPN, SPOUT1, SPP1, SPPL2A, SPRY1, SPTAN1, SQLE, SRGN, SRP54, SRPRB, SRSF3, SRSF5, SRSF7, SSH2, SSR1, ST6GAL1, STAB1, STAC, STAG2, STAMBPL1, STARD13, STARD7, STEAP3, STING1, STIP1, STK17B, STK26, STRADA, STRAP, STT3A, STT3B, STX11, STX2, STX6, STX7, STXBP2, STXBP3, SUCNR1, SUMO2, SUOX, SUPT16H, SUSD2, TACSTD2, TAGAP, TAGLN2, TAMALIN, TAOK1, TAX1BP3, TBC1D10C, TBC1D14, TBC1D2B, TBC1D8, TBC1D9, TCAF1, TCEA1, TCEA2, TCEAL9, TCF7L2, TECR, TENT4B, TESC, TGFBR2, TGM2, THBS1, TIGD5, TIMM10, TIMM21, TIMP2, TIPARP, TKT, TLR5, TLR7, TM2D2, TM2D3, TM6SF1, TM7SF2, TM9SF4, TMED2, TMED7, TMEM107, TMEM140, TMEM154, TMEM17, TMEM236, TMEM256, TMEM267, TMEM51, TMEM60, TMEM87A, TMPO, TMX4, TNFAIP2, TNFAIP3, TNFAIP8, TNFRSF10B, TNFRSF14, TNFRSF1A, TNFRSF1B, TNFRSF21, TNFRSF4, TNS1, TNS3, TOB1, TOMM20, TOMM34, TOP1MT, TOP2A, TOP3A, TOX2, TP53INP1, TPM1, TPM2, TPM3, TPMT, TPST2, TRA2A, TRABD, TRAPPC12, TREM1, TRIM21, TRIM22, TRIM28, TRIP6, TRIR, TRMT2B, TRMT5, TRPT1, TRPV2, TSC22D2, TSC22D3, TSEN34, TSKU, TSNAX, TSPAN17, TSPAN31, TSPAN32, TSPAN33, TSPAN4, TTC9C, TTYH3, TUBA1C, TUBA4A, TUBB2B, TUBB6, TWSG1, TXLNA, TXN, TXNDC5, TXNIP, UBAC1, UBAP2L, UBASH3B, UBB, UBE2D3, UBE2F, UBE2J1, UBN1, UBXN11, UFM1, UGGT1, UGP2, UHRF1, UIMC1, UNC45A, UQCC2, UQCRQ, URGCP, UROS, USP15, USP3, USP48, USP49, USP5, USPL1, UTP14C, UTRN, VAC14, VAMP1, VAMP2, VAMP5, VAMP7, VARS2, VASH1, VCAN, VDR, VEGFB, VGLL4, VIPR1, VKORC1, VNN1, VNN2, VPS9D1, VSIG4, VSIR, VSTM1, VWA5A, WAPL, WARS1, WASHC5, WDFY1, WDR26, WDR37, WDR43, WDR54, WFS1, WLS, WNT5B, WTAP, WWP1, WWP2, XKR8, XPNPEP3, XRCC2, XTBD1, YBX1, YBX3, YIPF6, YOD1, YPEL2, YPEL5, YRDC, YY1, ZBTB33, ZBTB43, ZBTB46, ZBTB48, ZC3H12A, ZC3H15, ZC3H3, ZC3HAV1, ZC3HC1, ZDHHC1, ZDHHC16, ZEB2, ZFAND2A, ZFP36, ZFP36L2, ZFYVE26, ZMAT3, ZMYM6, ZNF14, ZNF281, ZNF296, ZNF394, ZNF430, ZNF544, ZNF549, ZNF589, ZNF682, ZNF69, ZNF800, ZNF816, ZSCAN18

Column: mmc3.xlsx-C_Fig_2F-Gene_Symbol
Genes (353): AATF, AHR, AIRE, APEX1, ARID3A, ARID3B, ARID4A, ARID4B, ARID5B, ARNT, ASCC1, ATF3, ATF4, ATF5, ATF7IP, ATM, ATOH8, BACH1, BATF, BCL3, BCL6, BDP1, BHLHE40, BLZF1, BMAL1, BMI1, BRD4, BRF1, BTAF1, CCNT1, CCNT2, CDK9, CDKN1A, CEBPB, CEBPD, CIC, CITED4, CNOT3, COPS2, CREB1, CREB3, CREBBP, CREG1, CTBP1, CTBP2, CTNNB1, DAXX, DCP1A, DDB1, DDIT3, DDX3X, DDX5, DMTF1, DRAP1, DTX1, E2F1, E2F2, E2F6, E4F1, EAF2, EGR1, EGR2, EID2, ELF1, ELF2, ELF4, ELK1, ELK4, EP300, EPAS1, ERF, ESR1, ESRRA, ETS2, ETV3, ETV5, EWSR1, EZH2, FHL2, FLI1, FOS, FOSB, FOSL1, FOSL2, FOXC1, FOXD2, FOXJ2, FOXK1, FOXO1, FOXO3, FOXO4, FOXP1, FOXP4, FOXQ1, GABPA, GADD45A, GATAD2B, GMEB1, GMEB2, GTF2B, GTF2I, HDAC10, HDAC3, HDAC6, HES6, HHEX, HIF1A, HLTF, HMGA1, HMGB1, HMGB2, HNF1B, HNRNPAB, HNRNPC, HNRNPDL, HNRNPH2, HNRNPK, HNRNPL, HOXA2, HOXA5, HOXB6, HOXC4, HOXC6, HOXD12, HOXD13, ID1, ID2, ID3, IKZF1, IKZF3, IRF1, IRF3, IRF7, IRF8, IRF9, IRX5, JADE1, JDP2, JUN, JUNB, JUND, KAT5, KAT6A, KDM5B, KDM5C, KLF10, KLF12, KLF13, KLF4, KLF9, LCOR, LMX1A, LPP, MAFB, MAX, MAZ, MBD2, MDM4, MED1, MED14, MED15, MED24, MED6, MEF2A, MEF2B, MEF2C, MLLT10, MLX, MNT, MSC, MTA1, MTF1, MTF2, MXD1, MYB, MYC, MZF1, NCOA1, NCOA2, NCOA3, NCOA5, NCOR2, NFATC1, NFE2L1, NFE2L2, NFIL3, NFIX, NFKB1, NFKB2, NFKBIZ, NFX1, NFYA, NOTCH2, NR1D2, NR1H2, NR2C1, NR2C2, NR2F6, NR4A1, NR4A2, NR4A3, NRG1, NRIP1, NRIP3, NSD1, OLIG1, OLIG2, PABPN1, PARP1, PAX7, PBRM1, PBX3, PCBD1, PCBP1, PCBP2, PCGF2, PDCD7, PGS1, PHB2, PHF1, PIAS1, PIAS4, PIN1, PITX1, PKNOX1, PLAGL1, PLAGL2, PML, POLR2A, POLR2B, POLR2J, POU2F2, POU3F1, PPARA, PPARD, PPARG, PPARGC1B, PRDM1, PREB, PRRX2, PURB, RARA, RB1, RBAK, RBBP7, RBL2, RCOR2, REL, RELA, RELB, RFX1, RFX2, RFX5, RFXAP, RNF14, RPL7, RPL7A, RRN3, RUNX1, RUNX2, RXRA, SALL3, SATB1, SERTAD2, SIN3B, SKI, SKIL, SMAD3, SMAD7, SMARCA5, SMARCAL1, SMARCB1, SMARCC1, SMARCD2, SMARCD3, SMARCE1, SNAI1, SNAI3, SNAPC4, SNW1, SOX4, SOX8, SP100, SP3, SPI1, SREBF1, SRF, STAT3, STAT4, STAT5A, STAT5B, SUB1, SUPT16H, SUPT4H1, SUPT5H, SUV39H1, SUZ12, TADA3, TAF1, TAF10, TAF1C, TAF2, TAF6, TAF6L, TBL1X, TBPL1, TBX19, TCEA2, TCF12, TCF3, TCF7L2, TDG, TFAM, TFAP2A, TFCP2, TGIF1, THRAP3, TLE3, TLE5, TMF1, TP53, TRIM24, TRIM28, TRIM33, TRIP11, TRPS1, TRRAP, UBP1, UBTF, USF1, USF2, UTF1, VAV1, VDR, VEZF1, YBX1, YY1, ZBTB16, ZBTB17, ZBTB33, ZBTB7B, ZEB2, ZFP90, ZHX1, ZIK1, ZMYM2, ZNF106, ZNF148, ZNF263, ZNF274, ZNF467, ZNF668, ZSCAN21
